Gene lists read by software from the paper's tables and supplementary files (Rummagene). Names were converted to human gene symbols, whatever the organism studied; row order is not kept.

Genes (621): NMI, DDOST, PSME2, DDIT4, CMPK2, DUSP2, ERCC6L2, GADD45B, IFITM2, SLC2A3, GBP4, GBP1, HM13, SMARCA5, MYC, NFKB1, ZBP1, ZYX, ESYT1, FBXO6, PALM2AKAP2, TGFB1, NCF1, CLIC1, DCAF5, BRI3, IL16, SRSF8, PSMA3, IFIH1, GOLGA8B, ARHGAP45, CITED2, SPATS2L, RPS26, GNB1, IFI16, PRPS2, VAMP2, ZFP36, CDC42SE2, H2AC6, TM2D3, DEK, XAF1, ETS1, DYNLL1, TSC22D3, SEC61G, SPPL3, GDI2, GLCCI1, ULK3, MT-CYB, TGFBR2, TAGLN2, SAMHD1, JUND, TAF10, RNF187, DUSP1, AEBP2, RBL2, MAZ, PPP2R2A, GNAI2, EXOSC6, ADD3, ADD1, TNFSF10, CDV3, CMPK1, RNF213, IRF7, GAPDH, TLE5, UQCR10, IFI44L, PSMB8, LAMP1, COA4, CIRBP, IL32, SF1, H3-3B, TIPE2, SMCHD1, CASP1, LTBP3, FXYD5, DNM2, NDUFA9, FBXW5, LTA, NR1D2, BAZ1A, IFI30, SRRM2, TBC1D1, PRDX3, MT-ATP6, HSP90AA1, VPS35, LPIN2, TBC1D10C, RIGI, PRPF40A, CD164, MKRN1, CORO1A, PSMA4, EEIG1, KDSR, PNRC1, CDK17, ITM2A, ARIH1, DNAJA1, TRIM28, TTC9, HSP90AB1, LY96, PTP4A2, SNX6, PIP4K2A, NOP10, NELFB, PRKAR2A, TRANK1, SF3B1, PLSCR1, SYTL1, MZT2B, UBE2M, S1PR4, HLA-E, IFT38, BCL9L, ARL4C, NFE2L2, LAPTM5, IFIT3, MAT2B, PDE7A, CCNY, ST6GAL1, TRABD, PML, DDX21, JMJD8, JUNB, PITPNC1, EVI2B, STAT1, CCT5, SIGIRR, HSPE1, MX2, LFNG, CD52, BST2, PBXIP1, PSMA5, CNP, HEBP2, NUB1, PRKCB, ARHGEF3, SP110, GTPBP6, NME3, LGALS9, HNRNPDL, DOK2, IFI44, PCBP1, MOGS, SCML4, TDRD7, PSMB3, ATP6V0E2, UBE2R2, LIMD2, LIME1, MVP, RASAL3, NCKAP1L, TCF7, STAT6, TMEM259, HLA-C, UBQLN2, SRSF5, TNFAIP3, SPTAN1, PSMA6, PNPLA2, HNRNPUL2, SUN2, CHMP5, USP18, LY9, BATF, BAX, RBBP4, RBM8A, TAGAP, CD81, EIF3L, TRIM21, MGAT4A, LIMA1, TRIM22, DYRK2, TMEM263, HELZ2, ARHGAP4, TMEM140, STAT5B, RPL4, ASXL1, DGLUCY, FYN, EPC1, JUN, CUL3, SCLT1, SAMD9L, GPR171, ID3, FAM107B, KMT2A, FKBP5, STAT2, L3MBTL3, LY6E, MT2A, PGAP1, IFI6, OASL, EIF2S2, CYTIP, GBP2, ENTR1, TOP1, DDX60, SRSF7, TM9SF2, USP15, CLEC2B, PPM1K, LRRN3, IPCEF1, SIPA1, HSPD1, YPEL3, SNRPG, GIMAP5, PPID, VOPP1, SSBP1, APOL6, MOV10, PCBP2, S100A11, HNRNPF, INO80E, GNAS, MBD2, TMEM60, ARHGAP25, RBM3, TRIM33, TMEM187, HLA-B, NIFK, RALB, LMF2, GBP3, KLF13, TRIM25, REL, NDUFB2, PSMA2, ATP2A3, ALPK1, MED28, CD5, RNASEH2B, CREM, GLG1, PSMB9, TNFAIP8, APOL2, PTEN, ARRB2, PARP9, UBE2L6, SAMD9, INPP4B, CAPNS1, TMX1, MAP4K4, LCK, NR3C1, RPS4X, TXN, CTBP1, GRK6, MFAP1, TRIM5, VSIR, ZNF292, TMEM126B, HSH2D, ATF7IP2, CDC25B, STK24, GRK2, ADAR, PPP1R15A, FAF1, SHFL, RASGRP2, CCR7, GIMAP8, APOL1, GPR155, ORMDL1, HERC5, TARBP1, DNAJB1, SH3BGRL3, CSK, PKN1, NT5C3A, MT-ATP8, FMNL1, CARD16, MX1, HNRNPU, SMIM26, EEF2, PEX6, PNPT1, CORO7, TNFRSF1B, TMX2, IFI35, STT3B, DTX3L, ABHD14B, ATOX1, AHSA1, TAP1, ERAP2, VIM, EPSTI1, TMUB1, POLR2L, BCL7C, CASP3, DRAP1, MDH2, IRF2, IFIT5, IDH3A, ANXA11, SP140, KMT2C, HERC6, ZBTB7A, MT-CO3, VAMP5, GIMAP7, NDUFV2, MFNG, GYPC, SON, ACTG1, PDLIM2, ERGIC2, ITGB7, HAPLN3, C11orf68, HELB, APBB1, IFITM3, TMC8, PCGF5, KPNB1, MSL3, PDCD4, ESYT2, FAS, TRIM38, PIM1, CBR1, ARHGAP30, SSU72, ZFP36L2, IFIT1, CRIP1, LNPEP, TMEM14C, DDX5, SLFN5, NCK2, MKNK2, PPP6R1, COA3, RBX1, PSMB10, RBCK1, TRAF5, DAPP1, RPL3, SOD1, MAPKAPK2, TMOD3, LENG8, PABPN1, TMEM238, CREBZF, B3GNT2, DGKZ, EIF3B, MAP2K2, CD27, GRAMD1A, AKNA, SOCS1, LPXN, PARP14, TNFSF13B, DCK, MAP4K2, MIER1, RPL5, ALYREF, CISH, PHF5A, THAP11, HNRNPD, MED13L, PIM2, PRDX5, ANKFY1, SUZ12, ARHGEF1, AZI2, TRAFD1, RSAD2, YWHAE, BRD7, DDX60L, MTHFD2, RPS10-NUDT3, KDELR2, BIN1, PDE4B, TRIM69, GPR18, EIF1B, CD48, HSPA1A, TUBA1A, CRNKL1, NHERF1, URI1, GIMAP1, B4GALT4, HNRNPUL1, CDK13, COX17, CMTM8, HSPA8, CBX4, TMEM123, S100A4, KLF9, AHNAK, WNK1, SRM, KLF2, EHD4, BCL2, MIA3, FOXP1, FAM117A, PYURF, BAG1, PCED1B, H1-10, FKBP8, MAD2L1BP, SSBP4, OAS2, GNG5, DUS1L, PHF11, PDE3B, OAS1, XRN1, ARL6IP5, DEF6, DYNLT1, CNDP2, LGALS3BP, CD69, DHX58, TSC22D4, TSPYL2, LYSMD2, CD6, KIAA0040, HSPH1, BAK1, ABTB1, CSNK1G2, AQP3, BRWD1, MOAP1, SMC1A, RBM38, PACS1, GIMAP2, FLNA, SP100, NDUFAB1, P2RY8, LAT, AIDA, PHF1, TARS1, RNASET2, TRAPPC10, SELL, ANXA2R, HNRNPA0, ABHD17A, RAC1, GIMAP6, APBB1IP, CTSA, HSPA4, CNN2, RNF220, FOXO1, PSME1, RPS6, MMP24OS, ISG20, IRF1, RAB8A, RAB11B, CASP4, FKBP11, UBALD2, WASHC4, LIMS1, IFITM1, RPS6KA3, MRPS33, SEPTIN9, TMBIM6, PLAAT4, ADTRP, ITPKB, NUCLEOLIN, SERPINB1, LAMP3, B2M, H1-3, STX17, MYL12A, ISG15, IFIT2, EIF2AK2, PIK3IP1, ITGB2, CD44, FHIT, TFG, POLE4, CHI3L2, C1orf162, ADGRE5, ZNFX1, CITED4, CD2AP, ATF2, ANKRD11, CD40LG, COTL1, FOS, SLC2A4RG, PLAC8, PARP11, MED15, GPBP1, TIA1, ANKRD13D, YPEL2, ACTB, HMCES, RNPEPL1, LAP3, SAT1, SSH2, CCDC85B, TRAT1, DENND2D, LRP10, GBP5, RALGDS, GIMAP4, MRPL17, OAS3, MRPS14, RTP4
Column: CTM2-15-e70552-s001.xlsx-T_CD4_c04_ISG15-Unnamed_0

Genes (73): ZFP36L2, ERAP2, MT-ND4, NDFIP1, RPS26, TUBA4A, RGCC, DDX5, ISG15, TSC22D3, ID2, VIM, TXNIP, GIMAP2, PIM2, UCP2, MT-ND1, RPS10-NUDT3, GIMAP5, H1-4, CHI3L2, NFKBIA, IFI6, CSTB, ID3, BTG2, RPS4Y1, MX1, JUNB, SIRAL2, CCR7, TC2N, RPL41, MT-ATP6, HNRNPDL, FOS, GRAP2, PDE7A, KLF2, DNAJB1, MT-ATP8, CISH, IER2, KLRK1, EIF5A, MT-ND4L, LYZ, MT-CO2, LRRN3, MT-ND5, BPTF, MT-CO3, SH3YL1, DUSP1, TNFAIP3, NOG, GIMAP4, HECA, SRSF5, CORO7, TMEM204, ATF7IP2, TAGAP, CTSW, TIPE2, MT-CO1, MT-CYB, IRF1, MT-ND6, GIMAP7, ZFP36, ATP6V0E2, ITGB2
Column: CTM2-15-e70552-s001.xlsx-T_CD8_c01_CCR7-Unnamed_0

Genes (330): BHLHE40, ATP2B4, GBP5, SYNGR1, KLRC2, CSTB, RNPEPL1, ADAM8, ITGB1, OAS1, NT5C3A, APMAP, LGALS1, MT-CO2, PTPN6, TMX4, RBM38, UBE2S, NKG7, RAC2, SUN2, P2RY8, SAMD9, PTP4A2, GNB1, JUND, SKIL, CCL4L2, TCF25, MT-ND4, RHOH, CTSW, RHOB, CNN2, PIK3R1, MTRFR, CD27, RPL41, GNLY, CCL5, KLF6, MT-CO3, CCL4, ADD1, S1PR5, TPST2, HSP90B1, MAP2K2, TNFSF10, SAMSN1, S1PR1, CD300A, SH2D2A, P4HB, RUNX3, TAGAP, S100A4, NOP10, S100A11, METRNL, FUS, TRAF3IP3, RCAN3, ITM2A, MIDN, IRF7, ERAP2, NOSIP, LY6E, IFITM1, MT-CO1, PDE4D, TRIM22, MT-ND5, MT2A, DYNC1H1, C12orf75, LTB, CD81, ITGB2, RGCC, CCNH, IDS, RHOC, CD99, FOSB, KLRD1, PIM2, HNRNPDL, TMEM204, ZNFX1, VCL, ENC1, IFIT3, MT-ND1, CDV3, CD38, GIMAP8, PARP14, RPS10-NUDT3, PSMB8, CHURC1, DDIT4, ADAP1, H1-3, SP100, GZMB, PSMA5, MT-ND6, CAPNS1, LDHB, SELL, HERC5, H1-2, NUCB2, SAMD9L, MATK, ARRB2, ULK3, RSAD2, TMEM123, MAPRE2, TSC22D3, TENT5C, CHMP5, CST7, PRF1, APOL6, CLDND1, GNAS, SLAMF1, SLFN5, SIPA1, MSC, DNAJB1, SMAD7, TLN1, CISH, FASLG, DSTN, DDX60L, TNFAIP3, ID3, IER2, FCGR3A, IFI44, MX1, SIT1, NMI, HSPA5, PSMB9, EPSTI1, LPCAT1, TNFAIP8, PIP4K2A, SRGN, HOPX, TTC38, TUBA1A, EFHD2, FOXP1, PPP2R5C, MYC, PASK, PCED1B, JUN, PRKCB, KLRC4, IRF1, STAT2, FGR, IL7R, ZFP36L2, TGFBR3, SSBP4, RPS26, GIMAP1, GIMAP6, NHERF1, MYL12A, SYTL3, GIMAP7, GBP2, FYN, KLF3, HNRNPA0, SP110, GNG2, PPP1R15A, ACTG1, SELENOH, IFI16, SLA2, IRF9, RNF166, IFI35, C1orf21, CEBPB, SEPTIN6, TGFB1, DUSP1, JUNB, ITGB7, CHI3L2, NIBAN1, ZEB2, ATP1B3, CXCR3, LGALS9, ISG15, MT-ATP8, GZMK, DENND2D, H4C3, ISG20, ASCL2, HECA, BST2, LAP3, PALM2AKAP2, SPON2, LSP1, MT-ND4L, CMPK2, CYBA, RIGI, TSEN54, RTP4, ARL8A, RIPOR2, DGKA, HLA-DRB1, TIPE2, CAMK4, ZBTB38, FLNA, MYO1G, SLC75A1, ZBTB1, SRSF5, DTX3L, RASSF1, DDX5, KMT2A, GRK2, GIMAP4, DUSP2, TESPA1, PLAC8, FAM117A, RGS10, EVI2B, ATG2A, GIMAP2, EIF2AK2, PSME2, FOS, VPS26B, IFIT1, CIRBP, IFIT2, ID2, GLUL, PARP9, TBX21, PRDM1, TNFRSF1B, UBC, FCRL6, KLRC3, CD69, LEF1, MYBL1, DDX60, GIMAP5, ZFP36, ARL4C, GABARAPL1, GZMH, STAT1, AUTS2, GBP4, GNAI2, MYO1F, PRSS23, OXNAD1, HLA-DRB5, DNM2, SSBP3, FGFBP2, PLSCR1, DCK, F2R, ABHD17A, CD63, XAF1, MAPKAPK2, IFI44L, RBM3, USP18, UBE2L6, CCL3L1, MKNK2, RCSD1, AOAH, TCF7, GBP1, RASAL3, FCMR, CXCR4, NR4A2, ARIH1, MX2, CDK17, PHF11, MT-ATP6, IFI6, LITAF, CCR7, S100A6, LGALS3BP, OAS2, ADGRG1, AHNAK, FMNL1, CARD16, GPR183, ALYREF, CD28, DRAP1
Column: CTM2-15-e70552-s001.xlsx-T_CD8_c02_NKG7-Unnamed_0

Genes (201): SUN2, SAMD9L, MT-ATP6, STAT2, SRSF5, SOCS3, FLNA, RPL41, KLF3, IFI35, PIK3R1, CCL5, IFI16, CORO7, SCML4, TNFAIP3, CEBPB, MT-ND4, RIGI, FOS, PNPLA2, GZMA, AHNAK, STAT1, IRF9, MYC, MT-ND1, GNLY, HERC6, SAMD9, SIPA1, H4C3, TGFB1, TXK, CCR7, THEMIS, ZBTB1, TXNIP, PTP4A2, PTPN6, OAS1, HECA, DDX60, EIF2AK2, HOOK2, IFIT2, MT-ND4L, ZFP36L2, S100A11, LAP3, GIMAP4, MT-CYB, IFIT1, IDS, FYN, BST2, MRPL17, GIMAP5, TPST2, IRF7, LY6E, PSME2, NMI, DDIT4, MT-CO3, GRAMD1A, CMPK2, JUNB, RBM38, TRADD, RTP4, PPP2R5C, LRRN3, STT3B, TRAF3IP3, SIRAL2, ARL4C, OASL, AIF1, GNAI2, APOL6, HNRNPDL, XAF1, MTFP1, VAMP5, PREX1, MKNK2, PSMB9, FCRL6, GPR18, TNFSF10, OAS2, FAM107B, ZNF10, GIMAP2, UCP2, IFITM1, C11orf98, KLRG1, TMEM140, PCED1B, YPEL3, TSPAN32, GIMAP6, FMNL1, PALM2AKAP2, MAP2K2, DDX60L, PPP1R15A, RPL22L1, PLSCR1, YWHAE, GNAS, HLA-DRB1, DRAP1, JUN, IFIT3, MT-ATP8, RPS26, UBE2L6, MYBL1, DNAJA1, IRF1, KLRK1, ERAP2, FOSB, CXCR4, CSRNP1, S100A4, RPS10-NUDT3, ZNF683, TMX4, PSMA5, NINJ1, P2RY8, CIRBP, ABHD17A, IFI44, ITGB1, IFI44L, TSC22D3, GBP1, SLC2A3, EFHD2, MX1, MT-CO2, PSMB8, AKAP17A, DUSP1, HERC5, MT-ND5, CD81, H1-3, CISH, LYAR, DDX5, GADD45A, LITAF, JUND, IFITM3, CD69, VAMP2, DUSP2, PARP9, NR4A2, IFIT5, PLAC8, GBP5, MT2A, LGALS3BP, ISG20, GRAP2, MT-ND6, GIMAP7, RBM3, TSPYL2, EXOSC6, RNPEPL1, OAS3, PBXIP1, IL10RA, NSG1, RSAD2, NCR3, DTX3L, MX2, DNAJB1, ZFP36, PAG1, DYNLL1, CMPK1, EPSTI1, PRDX3, MT-CO1, ISG15, HNRNPA0, UBC, C14orf119, ID3, TRIM22, IFI6
Column: CTM2-15-e70552-s001.xlsx-T_CD8_c03_ZNF683-Unnamed_0

Genes (568): YWHAE, CREBRF, C18orf32, C5orf15, TMEM50B, SLFN5, MX2, SLC2A4RG, PARP11, ABHD17A, DUSP1, LRPAP1, ATP6V0E2, TIPE2, PSMB10, NDUFS8, SLC7A6OS, CITED2, TM9SF2, M6PR, RPL5, PSMA2, HSP90AB1, TIA1, DRAP1, EIF2AK1, JUNB, SP140, POMP, CASP1, TNFAIP3, MT-ATP6, LTAP1, BCAP31, UGP2, CLK1, TMEM123, PNRC1, SYF2, MYD88, PLSCR1, TRIM28, TMEM167A, RPL4, RASGRP2, USP14, FOS, TARS1, LAPTM5, L3MBTL3, CGGBP1, MAP2K2, BTN3A2, DIS3L, DUS1L, TUBA4A, MRPL17, ZFP36L2, ANXA2R, CLEC2D, SMNDC1, PTPN6, CASP3, LDHA, STAG2, TAGAP, PIK3IP1, ID3, CDK6, DYNLL1, TNFAIP8, CCDC88B, SAMD9, PABPN1, MZT2B, DENND2D, NRBF2, IFIT3, BCL2, HNRNPA0, TAP2, TUBA1A, TGFB1, H1-3, ROCK1, ATM, ARHGAP45, SMIM20, INO80E, IL2RG, TMEM238, RPS10-NUDT3, LIME1, PTEN, RBX1, NUB1, SAFB2, TVP23B, IMP4, SPATA13, EIF2AK2, RPS14, SS18L2, UBALD2, ZFP36, TCP1, SMPD1, JUND, ARHGAP25, SDF2, NT5C3A, CDC25B, COA3, RBM8A, NUDT16L1, RTP4, AASDHPPT, LYSMD2, UBN1, CDK13, FNDC3A, SETX, POLR2J3, FYN, LAT, ERH, MRPS18C, THAP5, RFC1, MYC, GBP2, ARHGEF1, DERL1, PCED1B, HNRNPDL, CAST, GPBP1, ADGRE5, MED28, ITSN2, ARL6IP6, GRK6, NSD3, PRF1, ERCC5, IFIH1, DOCK8, LRRN3, DDX60L, ARRDC2, OAS1, PTPN11, TSC22D3, CD44, NELL2, PNPT1, TRIM69, ZNRD2, CNP, RBM7, ABT1, PIM1, TBC1D10C, PML, UTP3, PDE3B, BBX, RSRC2, BABAM1, TBC1D1, ICAM2, TCF7, SHFL, CHI3L2, MT-ND4L, TRIM38, RPL36AL, MLLT6, ADAR, MT-ND6, DYRK2, HSPE1, NKG7, TUBB4B, RAD23A, RNF181, TRIM22, RAN, CD55, RAB10, RBCK1, SOD1, THRA, ZNHIT3, CUL2, TXNL4A, ZNF593, USP18, HP1BP3, MT-CO2, CIAO2B, FLNA, FAM110A, H1-10, NKTR, CMPK2, IRF9, BST2, VIM, PIM2, SEC61B, CCT6A, HSPA8, OAS3, RNPEPL1, GBP4, MGAT4A, PARP14, UBE2M, HDAC10, NDFIP1, IFIT5, SP100, FTL, MAP4K4, SERTAD1, KLF2, GIMAP8, PSMB9, SPATS2L, TRAFD1, LTA, GIMAP2, AOAH, PPP2R2A, HNRNPL, H3-3B, ANKRD11, RBM3, DENND4C, SESN1, CCNY, SELL, ISG15, DAZAP1, C1orf162, MT-ATP8, DEF6, EIF4A1, MYL12B, MTHFD2, DUSP11, MT2A, PGGHG, ELF1, EEF1B2, SSR3, CYLD, PTP4A2, PDS5A, XRN1, IFI44, UTRN, MOB4, EIF5A, S100A11, SCML4, ZFAND6, APBB1, GEMIN6, PSMC5, EEF1A1, DDX6, HLA-C, SNAPIN, NFE2L2, GIMAP1, CYCS, LACTB, IFI44L, SQOR, MRPL51, TRIM21, CD48, CNN2, CMTM7, GADD45GIP1, HSPD1, TMC6, STAT2, IRF1, FOXP1, SRSF5, NOP10, UBE2N, TNFSF10, CASP8, ZBP1, FXYD5, TXNDC9, IFI16, ATP1A1, GIMAP5, TMEM140, RCN2, EEF1G, RPS4X, ATP5MK, TXNIP, PSMA5, HSPA1A, ATRIP, PPIL4, LPIN2, MRPS35, POLR2J, THAP11, DNAJB1, ITGA4, RAF1, SYNE2, MX1, TAP1, DAZAP2, TRIM5, HERC5, RRS1, CD248, TMBIM4, NRIP1, IFI35, CHORDC1, APOL6, PRKCB, ZAP70, TMEM170A, DNAJA1, GLRX, INPP4B, MSL3, KLRK1, PSME2, FBXO33, CALCOCO2, ODF2L, RPS26, HIF1A, ANKFY1, GBP5, NOB1, RIGI, OAS2, CERS2, SOCS1, TMEM259, VAMP5, YTHDF2, MED10, PCMTD2, KGD4, MAD2L1BP, IFIT1, ETS1, PNPLA2, GRK2, DYNLT1, PRDX3, MSN, PTPN1, IFITM3, PALM2AKAP2, ANXA11, ID2, PSMB8, LCK, SRSF8, CARD16, EIF5B, MRPL50, CYP2R1, RAB11A, IFI6, PPM1K, LGALS3BP, HSPH1, DDX60, HERPUD1, SNX6, AIDA, RASA3, TRADD, GIMAP4, NSUN5, MCL1, CHST12, STAT1, CLEC2B, PHF11, HELB, SMC1A, ERAP2, CMPK1, GIMAP7, PLAAT4, PSMA6, CUL3, SAP18, TRAPPC10, BIRC2, MRPL19, GBP1, MT-CO1, ISCU, STX17, EIF3L, SYTL1, PARP9, ASXL2, LNPEP, HDAC2, ATF7IP2, LINS1, SERPINB1, IFITM2, SAMHD1, NDUFC2, LIMD2, IFIT2, LY6E, HLA-F, HNRNPA2B1, TSG101, CCDC85B, PRRC2C, HACD4, TLE5, MOAP1, SNRPE, MT-ND5, PTOV1, RASAL3, HLA-B, VAMP2, POLR2K, GOLGA4, GNAI2, LSR, GNAS, ISG20, TMEM263, CTSS, CORO7, MLLT3, SMCHD1, TMEM243, HSP90AA1, GPR18, SP3, GRAMD1A, PLEKHJ1, LGALS9, GUSB, ARK2N, B2M, PLAC8, OLFM2, TPM4, RAPGEF6, EPSTI1, UBA7, PSMA3, DAP3, RAC2, TRAT1, CD47, CYTIP, SH3GLB1, CD74, IL6ST, NGRN, CCT5, KPNB1, HNRNPF, LAP3, HAPLN3, DTX3L, SAT1, PLSCR3, AZI2, TMEM126B, IER2, CISH, XAF1, DCK, JUN, TXK, SAMD9L, S100A4, HNRNPC, ATP6V0B, GNG5, CCR7, PIP4K2A, EXOC2, RNF213, TRANK1, DDX5, MYL12A, LSP1, FMNL1, TMBIM6, APOL3, SSBP4, IFITM1, NEMF, IFI30, RTN4, SP110, GBP3, PSMB3, IRF2, ZYX, HSH2D, ZNFX1, UBB, CNOT7, NMI, HM13, LAMP3, UBE2I, HERC6, SNRPG, SEPTIN6, RPL3, EIF2D, CHMP5, ZBED11, PCBP1, USP15, UBE2L6, ARHGAP15, C14orf119, CD164, PLAAT2, RSAD2, CD53, DCTN2, TAF10, MID1IP1, TOP1, TRIM25, SRRM2, ATF4, GADD45B, SUN2, NDUFA11, C21orf91, GIMAP6, SRSF10, CD2AP, CAB39, ITM2C, STIP1, IRF7, EIF4B, OASL, RPS3, TMX1
Column: CTM2-15-e70552-s001.xlsx-T_CD8_c04_ISG15-Unnamed_0

Genes (611): SAMHD1, TMEM123, METRN, RNPEPL1, TNFRSF1A, PGAP6, MAPRE2, PLCL2, IFITM1, RANBP9, KIR2DL1, CCNY, RNF220, RNF166, YWHAE, MT-ND3, UBE2M, PDE7A, HLA-C, PACS1, SRSF5, CCL4, LCP2, ZFP36L2, RSAD2, TIPE2, CLINT1, CXCR2, PIM1, BTG1, BRD4, GPR65, NHERF1, PRPF8, CD164, GRK2, CD6, MT-ATP6, IRF9, HOPX, PLAAT3, ZBTB38, TGFB1, ANKRD11, BRI3, CCDC92, NIFK, TNFAIP3, CIRBP, LCK, MT-ND1, HSPA8, TSR3, MYO6, VOPP1, DYNLT1, LITAF, CX3CR1, FMNL1, RASSF1, PCED1B, HNRNPDL, RPS29, APOL6, HERPUD2, SNTB2, LPCAT1, DDX3Y, CEMIP2, CSK, IFI6, OAS1, PPP6R1, KLRC2, SLC15A4, PKN1, UBE2S, RNF187, S100A11, KLRG1, TAP1, DAZAP1, TPRG1L, CDK13, IFI16, FYN, FBXL6, HLA-DPA1, ANXA5, DUS1L, RPS6KA3, RASGRP1, EHBP1L1, ALYREF, AHNAK, FAM117A, PRR5, NDUFA12, H4C3, EXOSC6, RAB11FIP1, EPSTI1, SLC75A1, LGALS3, IL2RG, GZMH, CD44, SYTL1, STK24, FADD, SRSF7, HSP90AB1, PLOD1, DDX5, JUN, FCER1G, FLNA, SLC2A4RG, CD38, GABARAPL1, RBM3, IGFBP7, GNLY, MBD2, FGFBP2, SAMD9, PLEKHM2, MT-CYB, PHF1, PHC2, NOP10, SLA2, STOM, DGKZ, GBP2, ADRB2, F2R, RBBP6, LYN, NENF, USP24, DHRS3, PFN1, ATP5PB, BST2, CELF2, TRIM22, PPP2R5C, CHKB, YPEL3, GIMAP2, SELL, TM9SF3, CD69, DYNC1H1, CSNK1E, LFNG, TCF25, TRIM33, P2RY8, NSMF, ZAP70, CMPK1, OTUD5, IFIT3, TSPAN32, KIR2DL3, TRIM28, PABPN1, DYNLL1, TMSB4X, RBM38, RAC2, MACF1, ZBTB16, AGK, TES, SAMD3, SSBP3, GRK6, FCRL6, SEMA4D, ODC1, IRF7, CDKN2D, MT-CO1, S100B, AGFG1, PDIA3, TMIGD2, CCND3, SPON2, NSMCE3, SP100, ARPC5L, RUNX3, RNF169, GIMAP6, MXRA7, PDS5A, PITPNA, AHCYL1, RAP2A, MYL12A, CUL3, EPC1, ACTR3, CORO7, KLRC4, HNRNPL, NDUFB2, SAMD9L, CD3E, C1orf162, ZFP36, NUB1, ZFPM1, DUSP6, FOS, TCIRG1, GNAS, LAP3, STAT1, PPP1R35, NOP53, CSNK1G2, RANBP2, MX2, GNB1, HEBP2, AP3D1, HNRNPUL2, GNAI2, DRAP1, FAM50A, STT3B, GLRX, SSU72, BACC1, TNFSF10, STAT2, CEBPB, GIMAP4, ITPRIP, CXCR4, TSC22D3, RYK, PPP2R2D, LGALS9, LY6E, SMAD7, INO80E, DUSP2, RIGI, TIGIT, NRROS, METRNL, ESYT2, FAM120A, ATXN2L, XCL2, CD3D, ARHGEF3, HOXB2, ADAM8, CLIC3, ENC1, RPL41, DENND2D, ARHGAP26, IFIT1, CCL5, UPF3A, DNAJC21, UBALD2, TPM4, CITED2, GBP4, SH3GLB2, STK39, ZNF683, POMP, BCL7C, LAMP1, RPS20, CEBPD, PTPN4, CTSC, MZT2A, B2M, MYO9B, ISG20, CAPNS1, MRPL51, CD48, LCP1, PARP9, RPS4Y1, MLLT6, ITM2A, RALGDS, HEXD, NDUFB1, WDR26, CLPTM1L, PRKCB, CAPN15, ARIH1, H1-3, TNFSF14, STUB1, RAPGEF1, HLA-DPB1, SNRPG, TMEM273, IRF1, ANKRD13D, CLTA, DGKQ, IGF2R, GLIPR2, NAGLU, CCNT1, GBP1, TPST2, ARL8A, ACTG1, FOSL2, GFOD1, PTP4A2, B3GALT6, AKR1C3, BCL9L, PPDPF, EIF3B, FYB1, TMBIM6, PLEK, EIF1, PTGDS, LBH, AUTS2, NUP210, SBF1, B4GALT1, TBC1D10B, GIPC1, IFITM3, CCDC88C, FBXO6, OSBP, CRIP1, ERN1, PSMA6, HLA-DRB1, PURA, GTPBP6, TBXAS1, XBP1, IL32, CD74, MAP3K3, PDLIM1, HERC5, BRD7, LGALS1, GBP5, SOS2, CD300A, URI1, ARHGAP10, SDF4, SIK3, PRSS57, CHMP5, RPL38, HSPD1, ZNRF2, XCL1, KMT2A, EIF2AK2, VEGFB, CBX4, PSMB10, KLRC3, ANXA2, ERAP2, PSME2, FKBP8, HNRNPF, KLRC1, MGAT4B, HP1BP3, PPP1R15A, PGP, ARHGAP9, FBXW5, IER5, PITPNC1, IFI44L, KPNB1, IRAK1, CD160, DUSP1, RPL23, LLGL2, ARHGAP4, ARHGEF1, PCNX1, S100A6, PSME4, GLCCI1, KLRB1, MZT2B, TLE5, DNM2, PIP4K2A, EIF4E3, MED13L, HNRNPA0, LIME1, ABI3, GLRX5, IFNAR2, RASAL3, TNFSF12, ADD1, GNB2, IFIT2, RNASEH2C, RAC1, BOD1L1, ARHGAP45, ANP32A, HPGD, RPL37A, GSK3A, TAGAP, PLSCR1, C11orf98, DNAJA1, IFI35, IVNS1ABP, ARRDC2, STK17B, HLA-DRA, TXK, FAF1, PSME1, CDC42SE1, MYOM2, MT-CO3, UBE2L6, LENG8, TAF10, FUS, SYNGR1, OAS2, TSPYL2, IFI44, PPP4R3A, DTX3L, TNFRSF18, PRMT2, CLIC1, ARID1B, CD3G, IFITM2, GBP3, MAN1A1, MXD4, RTP4, FASLG, MAP7D1, PTPRJ, SRM, JUNB, MOGS, PARP14, IER2, ISG15, GTF3C1, KIAA2013, TRAPPC10, TENT5C, RPS26, ADAP1, ATP8A1, MAP3K2, PPP1R14B, PREX1, MAPKAPK2, MRPS18C, CISH, SRRM2, GIMAP5, NR4A2, LRP10, JUND, MIDN, TNFAIP8, CCNL1, MT-ATP8, RGS2, AEBP2, BTBD6, USP9Y, CLEC2D, CCNH, GALNT10, ORAI1, SKIL, SIAH2, ABHD17A, WNK1, EFHD2, KLF2, SPSB3, UBE2R2, SRSF2, PTOV1, TUBB, SUN2, VIM, PTMS, COG3, HSPA1A, S1PR1, TRIM21, PSMA3, CDV3, CD81, HNRNPD, FCGR3A, JMY, CARD16, CDC34, H1-4, ASCL2, NFIL3, DYRK2, RABL6, PTPN6, TMEM250, BRD10, SUZ12, NFKBIA, FAM53B, RPL3, H1-10, MSN, KLF13, LAG3, SLA, MT-ND2, PSMA2, MX1, AKT1, SIPA1, ACADVL, LAIR2, TUBA1A, C14orf119, NFKB1, GLS, PDCD7, TIMP1, NR1D2, PSMB8, ARF6, COL6A2, CTBP1, RRP36, KLRD1, SMARCA2, ABLIM1, TXNIP, KIR3DL1, SSBP4, PSMB9, PCBP2, ETS1, CCDC28B, TMEM259, ASXL1, MAP3K8, CD320, DPP7, NELFB, VAV3, WRNIP1, ARL4C, PLAC8, QKI, H1-2, FKBP5, KDM2A, KIF21A, MKNK2, GIMAP1, CXCR1, NKG7, MAP2K2, TOP1, MAZ, ALOX5AP, ZBTB7A, CD7, GIMAP7, GSN, CD53
Column: CTM2-15-e70552-s001.xlsx-NK_c01_FCGR3A_KLRC2-Unnamed_0

Genes (386): ALYREF, MZT2B, RBM39, DDX6, H4C3, MT-ATP6, OASL, CSRNP1, GIMAP6, TAF10, SYTL1, FCGR3A, PRR5, IRF1, CXCR4, SRSF5, TRIM22, SRSF7, MKNK2, RNPEPL1, MXD4, ARPC5L, SPSB3, PCBP1, NOP10, PPP1R15A, B4GALT1, TRIM28, ASXL1, CD3E, TAP1, FKBP5, SSBP3, PPP1R35, IFI44, IER5, CCL4, APMAP, CCNY, MT-CO1, CTBP1, STOM, FOS, DHRS3, CDC34, GIMAP5, SSU72, DDX3Y, MT-ND3, ISG15, TIPE2, INO80E, GNB1, SNRPG, CX3CR1, ZBTB7A, OTUD5, CD38, ITM2A, RUNX3, IFI6, SLA2, RNF139, BRD7, DAZAP1, UBE2L6, MX1, GIMAP2, KLF13, RPL41, PITPNC1, SH3BGRL3, EIF1B, MAN1A1, SLC2A4RG, HLA-DRB1, PKN1, QKI, MAP3K8, SERTAD1, ISG20, BTG1, VIM, ARIH1, EFHD2, YWHAE, PDE4D, CMPK2, GRK2, EXOSC6, HNRNPDL, BRD4, IFIT1, PLEK, IFITM1, MX2, LAMP1, CCND3, HSPA8, RPS4Y1, LYN, CUL3, JUND, LAIR2, TIGIT, FOSL2, TNFSF12, TGFB1, TRIM21, PIP4K2A, SKIL, GLS, EPC1, PTGDS, TES, PLEKHF1, SIPA1, TNFSF10, IRF9, KMT2A, NSMF, ARRDC2, HEBP2, ARHGAP4, IFI16, GIMAP4, EIF3B, SDF4, GNB2, KLRC2, ACADVL, SP100, CELF2, SAMD9, ARHGEF1, NR4A2, CDV3, UBALD2, PARP14, MATK, ATXN2L, GNAI2, ERN1, AKAP17A, CD52, PSMB10, NFKBIA, IFI35, HSPA1A, LFNG, CHST2, TNFRSF1B, CCL5, AKT1, IFIT3, PTGER4, H1-10, CISH, CSTB, PSMB9, CD69, H1-3, CAPNS1, RPL3, FLNA, GSK3A, BOD1L1, IL32, TPM4, RAB11FIP1, HNRNPF, TLN1, RPS6KA3, TSC22D3, DUSP2, HNRNPUL2, AHNAK, CTSC, PRMT2, SLC15A4, CITED2, PALM2AKAP2, GRK6, DBF4, MAPKAPK2, PTPN6, STK39, ERAP2, ANXA1, ADD1, CDK17, GIMAP1, CORO7, DYNLT1, RAPGEF1, CREM, FKBP8, UBE2S, ANKRD11, ATP8A1, PCBP2, DUSP1, DENND2D, ARHGAP9, PLSCR1, SRRM2, EPSTI1, PGP, ADGRG1, RBM38, CIRBP, ARL4C, ARF6, GLRX5, CSNK1G2, IFITM3, TMEM123, PSMA3, TMEM259, LGALS9, RPS26, CLPTM1L, CD81, TAGAP, BTBD6, RPS10-NUDT3, JUNB, TRAPPC10, RALGAPA1, PPP6R1, MIEN1, TM9SF3, ZFP36L1, SAMD9L, METRNL, DNAJC21, CLIC1, ANKRD13D, CBX4, DYNC1H1, ARL8A, JUN, GZMH, TNFAIP3, APOBEC3G, CCL3, CCNT1, ITPRIP, LPCAT1, PREX1, S1PR1, P2RY8, ABRACL, ABLIM1, OAS2, WARS1, RSAD1, SMAD7, FOSB, RNF187, CDKN2D, LY6E, IFIT2, LITAF, TUBA1A, ARHGAP26, XBP1, IVNS1ABP, CCNH, AUTS2, EIF2AK2, LLGL2, SRM, KLF3, FGFBP2, GBP5, DYNLL1, ABTB1, XCL2, GIMAP7, PTP4A2, DUS1L, ZFP36L2, IER2, MT-ATP8, GLCCI1, RAC1, HNRNPA0, REL, FAM117A, FASLG, GSTM2, MIDN, STAT1, TUBB, TSPYL2, HNRNPL, RNF166, NR1D2, MRFAP1, PTPRJ, OAS1, CDK13, PABPN1, VEGFB, ABHD17A, FYN, DNAJA1, TENT5C, FMNL1, SSBP4, IGFBP7, TNFRSF1A, MYOM2, MAPRE2, THAP11, FUS, EIF1, ARHGAP45, CLTA, SORL1, CEBPB, DDX5, BST2, UBE2M, S100A11, NIFK, TLE1, LRP10, NELFB, HP1BP3, ADAM8, IGF2R, GPR65, SELL, TLE5, MAP2K2, SEMA4D, PARP9, PPP2R5C, NSMCE3, RGS2, ABI3, SLA, PSME2, RIGI, PDE7A, PSME4, MYL12A, URI1, RTP4, YPEL3, FCER1G, RSAD2, PRKCB, ARHGEF3, HOPX, DNAJB1, ETS1, IFI44L, ACTG1, ADRB2, DGKZ, GNAS, SPOCK2, PNRC1, SUN2, DTX3L, STARD7, PSMB8, RFTN1, CAPN15, CHMP5, ZFP36, KLF2, NRROS, GBP4, NFKB1, ZNRF2, CCL4L2, UCP2, GBP1, KIAA2013, PIM1, TXK, ESYT2
Column: CTM2-15-e70552-s001.xlsx-NK_c02_FCGR3A_CCL4-Unnamed_0

Genes (321): STK17B, LAMP1, LY6E, MXRA7, BST2, LITAF, KLRB1, SRSF5, ALOX5AP, HEXD, HDGF, KLRC3, VIM, ESYT2, HLA-DRB1, CD44, RALGDS, CD160, PPP1R15A, MT-ND4L, BHLHE40, JUNB, MT-CO2, PTMS, RPL41, BTN3A2, MKNK2, CISH, TUBB, PSMB9, AUTS2, EFHD2, LFNG, ABHD17A, HLA-DRA, H1-2, IFI16, FAM117A, ITM2A, CDK13, GZMH, NR4A2, PTPN6, TCIRG1, PLEK, GNLY, OAS1, DDX3Y, NCBP2AS2, RPS26, FASLG, IFI6, RAB11FIP1, GBP2, H1-3, CCNY, FMNL1, GIMAP1, PCED1B, FOSB, DUSP2, UBE2S, MIF, CD3E, SLA, DNAJC21, PKN1, CRIP1, AHNAK, PLAC8, CARD16, TRAPPC10, KLF13, SIT1, KIR3DL2, GIMAP2, FCGR3A, ZNF106, DYNC1H1, HNRNPDL, TRAF3IP3, IGF2R, MX1, PDE7A, SSBP3, SYNGR1, URI1, LPCAT1, IFITM1, AKR1C3, PCBP2, NSMF, MT-CO1, ZFP36, LGALS3, GBP5, CORO7, TGFB1, RPS4Y1, CCNL1, MED11, FBXL6, DUS1L, CDK17, GNB1, PITPNC1, ARPC5L, SLA2, CX3CR1, GIMAP5, PTGDS, SDF4, IFIT2, KLRC2, BRD7, IRF9, LGALS1, BTG1, MAPKAPK2, CCND3, EXOSC6, UCP2, RGS2, JUND, ARF6, ARHGAP9, SIPA1, S100A11, EPSTI1, C14orf119, PPP2R5A, MYL12A, PSMB10, GLRX5, MYOM2, MZT2B, SYTL1, ARHGAP45, VPS26B, DRAP1, CEBPB, GLS, YWHAE, SSBP4, RBM8A, CTBP1, S100A6, RAPGEF1, DYNLL1, RAC1, ISG20, XCL2, HP1BP3, ZFP36L2, PIM1, PACS1, DNM2, CHMP5, SELL, SUN2, HOXB2, ERN1, CREM, TENT5C, PPP6R1, LLGL2, HERPUD2, PRMT2, RPS10-NUDT3, FYN, CD81, EVL, LYAR, CLIC3, NR1D2, HEBP2, CD69, SRM, GNAS, RPL22L1, ANXA5, GNAI2, DNAJB1, DDX5, DENND2D, MT-ND5, MAP2K2, CD38, PABPN1, BTBD6, MXD4, EVI2B, YPEL3, CLSTN3, CDV3, ICAM2, ORAI1, KLRC4, WNK1, FGFBP2, FKBP5, GBP4, SMAD7, ARL4C, DGKZ, KIR2DL1, ASXL1, ABRACL, DUSP1, TNFSF10, LRP10, KLRC1, ANKRD13D, CAPNS1, JUN, ADRB2, CCDC88C, TAGAP, ISG15, XBP1, HNRNPUL2, TPST2, NFKBIA, ITPRIP, TUBA1A, ABLIM1, ZNF683, IFI35, CCR7, MT-ATP6, B4GALT1, STAT1, GIMAP7, RTP4, CXCR4, C1orf162, FCER1G, TNFAIP3, NSMCE3, PARP9, ALYREF, CCNH, S1PR1, PSME2, ACTG1, CCL4, H4C3, RFTN1, IFIT3, TNFRSF1B, DAZAP1, TIPE2, GBP1, MX2, GRK2, SAMSN1, PPP2R5C, PDE4D, CMC1, PIP4K2A, TNFRSF1A, LGALS9, FUS, SYTL2, HNRNPA0, PATL2, ADD1, TMEM123, ARIH1, POLR1H, P2RY8, TAF10, ERAP2, SAMD9, LYN, RNF187, PTPN12, GIMAP4, SLC2A4RG, FOS, LAIR2, ADAM8, MYH9, SOS2, SORL1, RNPEPL1, KIAA2013, SRRM2, SESN1, PLSCR1, ITGB1, IER2, MT2A, EIF3B, TSC22D3, KMT2A, GIMAP6, FBXO6, METRNL, LIME1, FCRL6, IKZF2, RBM38, UBE2L6, PTP4A2, FLNA, IL32, TMEM259, KLF3, MT-ATP8, CDC42EP3, IFITM3, CBX4, IGFBP7, IRF1, PREX1, AKT1, CCL5, SKIL, CD320, TRIM22
Column: CTM2-15-e70552-s001.xlsx-NK_c03_CD3D-Unnamed_0

Genes (311): IER2, DNAJA1, GPR183, BIRC3, IFI44L, METRNL, POLR1H, CMPK2, MYBL1, NMI, GIMAP5, PSME2, MIF, S100A11, SARAF, GADD45B, CCL4, CORO7, RIGI, AFF4, SELL, ATG2A, FUT7, MAPRE2, UCP2, PITPNC1, ARHGAP4, SYTL1, USP18, SLFN5, WIPF1, SMG1, AKT1, ARIH1, CX3CR1, HP1BP3, BST2, SKIL, JUNB, FGFBP2, ABHD17A, FOSL2, CLTA, IRF7, IFI44, CDKN2D, IL7R, FOSB, GRK2, AOAH, CDC34, MRFAP1, GLCCI1, ILK, PABPN1, ARF6, MAP3K8, CSRNP1, IFIT3, IFI6, IRF1, MT-ND5, TRIM28, EML3, TAGAP, PCBP2, FBXO6, SSR1, CTBP1, EVI2B, TLE5, PSMB8, LPCAT1, EIF5A, FLNA, RPS26, PDE4D, PTPRJ, RNPEPL1, DUSP1, RPL41, APMAP, DDX5, YPEL3, AHNAK, SH3BP1, DUSP2, SP100, SRSF5, URI1, SUN2, LYN, EFHD2, GZMM, CCNT1, TSC22D4, MID1IP1, CLIC3, EPSTI1, BIRC6, STAT1, TPST2, TAP1, MYOM2, NSMCE3, RBBP6, MX2, PLEKHJ1, FYN, CDV3, SIPA1, OAS1, TXK, CD38, RNF139, ADAM8, MT-ND4L, PIK3R1, FASLG, MXD4, MAZ, PREX1, B4GALT1, MAP2K2, TNFSF14, SMAD7, OAS3, TRAPPC10, PLAAT4, CD69, HNRNPDL, PNPLA2, TENT5C, SH2D2A, EIF2AK2, GZMH, GBP4, PGP, CIRBP, MOGS, JUN, TRIM38, SAMD9L, IDS, EIF1, IGF2R, APOL6, RIN3, TGFB1, IER5, SLA, UBE2S, GNAI2, TSC22D3, IFI16, UBE2L6, GIMAP2, ARL4C, TAF10, PTP4A2, OAS2, TP53I13, MATK, CDK17, PPP2R2D, ZFP36L2, TNFSF10, FOS, ABLIM1, GIMAP7, PSMA5, JUND, CD48, CDK13, C11orf98, MIDN, MT-ATP8, ERAP2, DENND2D, MKNK2, NFKB1, ARHGEF1, LY6E, MT-ATP6, MAFF, MACF1, ACTG1, ETS1, MT-CO1, ARHGAP45, RPS10-NUDT3, HERC5, TUBB, LGALS9C, ALYREF, ISG20, XCL2, CEP78, GPR174, AREG, HSPB1, PPP1R15A, SP110, SOCS3, PIP4K2A, AUP1, PARP14, CXCR6, PARP9, CBX4, UPF3A, TIPE2, ISG15, KLF13, HNRNPA0, GBP1, DDIT4, GNAS, IFITM3, GNB2, C14orf119, DYNLT1, FMNL1, ATXN2L, DUS1L, TMIGD2, CXXC5, NR4A2, TNFAIP3, PTPRA, PSMB9, S1PR1, OASL, UBALD2, HNRNPAB, MAF1, SESN1, SAMD9, TRIM22, RTP4, GIMAP4, CCL5, CCR7, CHMP5, CXCR4, MX1, H1-3, NFKBIB, HNRNPF, USP15, KMT2A, HSPD1, CUL3, STK17B, CD81, GLS, MT-CO2, PTPN6, CD3D, HSPA8, PLSCR1, MT2A, IFI35, GIMAP1, FKBP5, CGGBP1, IRF9, DDX3X, RNF187, HECTD4, CDC42EP3, DYNLL1, TRIM21, CD2, RELB, SAMHD1, CSTB, STAT2, ZXDC, IFIT5, GTPBP6, EXOSC6, ESYT2, AUTS2, BRD7, IFIT2, NIBAN1, RSAD2, PLEK, GNB1, MYC, DTX3L, GIMAP6, NFKBIA, XAF1, BHLHE40, CCR1, CARD9, RBM38, PPP2R5A, SSBP4, INTS6, ZFP36, SRRM2, ANKRD11, PALM2AKAP2, ARIH2, LAP3, IFIT1, CISH, GBP5
Column: CTM2-15-e70552-s001.xlsx-NK_c04_NCAM1_GZMK-Unnamed_0

Paper: PMC12699144 (part 3 of 5)
